Paper: PMC7333251
Source: Rummagene, which extracts columns of genes from supplementary tables. Genes are given as human symbols even where the study used another organism, and not in the table's order.

Column: fphys-11-00736.nxml--Gene
Caption: gene (Schmittgen and Livak, 2008). Oligonucleotide primer sequences specific for chicken are presented in **Table 2**  Oligonucleotide real-time qPCR primersMINPP1IP6K1IP6K2IP6K3ISYNA1INPP118S
Genes (6): INPP1, IP6K1, IP6K2, IP6K3, ISYNA1, MINPP1
